Source: Rummagene, which extracts columns of genes from supplementary tables. Genes are given as human symbols even where the study used another organism, and not in the table's order.

Genes (9): C12orf57 C6 C2 SUPT20H C7 C3 C5 C9 C4A
Column: sensors-24-07899.nxml-Table_1-CEA

Paper: PMC11679068
